Source: Rummagene, which extracts columns of genes from supplementary tables. Genes are given as human symbols even where the study used another organism, and not in the table's order.

Genes (11): FUS SOD1 TARDBP DAO GRN UBQLN2 PSEN2 PRPH VAPB OPTN ANG
Column: v1.xml-Table_1-Gene_2

Genes (22): ATXN8 ATXN1 TBP NOP56 AFF2 DMPK JPH3 ATXN3 PABPN1 ATN1 HTT FXN ATXN2 FMR1 CACNA1A ATXN7 CNBP ARX CSTB AR ATXN10 PPP2R2B
Column: v1.xml-Table_3-AffectedGene

Paper: PMC3923493
